Paper: PMC6405933
Source: Rummagene, which extracts columns of genes from supplementary tables. Genes are given as human symbols even where the study used another organism, and not in the table's order.

Column: ofz033_suppl_supplimentary_table.docx-0-ACADM
Caption: transcarbamylase deficiency and other urea cycle disorder that might present with hyperammonemia were negative (**Supplementary Table S1**)  Click here for additional data file
Genes (8): ACADS, ACADVL, ARG1, ASL, ASS1, BCKDHA, BCKDHB, CPS1

Column: ofz033_suppl_supplimentary_table.docx-0-CPT1A
Caption: transcarbamylase deficiency and other urea cycle disorder that might present with hyperammonemia were negative (**Supplementary Table S1**)  Click here for additional data file
Genes (8): CPT2, DBT, DLD, ETFA, ETFB, ETFDH, GLUD1, HADHA

Column: ofz033_suppl_supplimentary_table.docx-0-HADHB
Caption: transcarbamylase deficiency and other urea cycle disorder that might present with hyperammonemia were negative (**Supplementary Table S1**)  Click here for additional data file
Genes (8): HCFC1, HLCS, HMGCL, HMGCS2, IVD, MCCC1, MCCC2, MMAA

Column: ofz033_suppl_supplimentary_table.docx-0-MMAB
Caption: transcarbamylase deficiency and other urea cycle disorder that might present with hyperammonemia were negative (**Supplementary Table S1**)  Click here for additional data file
Genes (7): MMACHC, MMADHC, MMUT, NAGS, PC, PCCA, PCCB

Column: ofz033_suppl_supplimentary_table.docx-0-SLC22A5
Caption: transcarbamylase deficiency and other urea cycle disorder that might present with hyperammonemia were negative (**Supplementary Table S1**)  Click here for additional data file
Genes (7): SLC25A13, SLC25A15, SLC25A20, SLC7A7, SUCLA2, SUCLG1, TMEM70
